Paper: PMC5372226
Gene lists read by software from the paper's tables and supplementary files (Rummagene). Names were converted to human gene symbols, whatever the organism studied; row order is not kept.

Column: proteomes-05-00005.nxml--Gene
Caption: more invasive than UW228, with a faster rate of cell division and migration [43]. **Table 2**  Comparison of relative abundance of selected cancer-associated proteins (and their corresponding RNA levels) between UW228 and Daoy. Proteins involved in cell adhesion, actin organization, stress resistance, cell signaling and tumor suppression were found to be upregulated at both transcript and protein levels in UW228 cells relative to Daoy. Conversely, upregulated proteins in Daoy included several proteins involved in signal transduction, cell adhesion and DNA binding/repair. Majority of the amplified transcripts/upregulated proteins in Daoy are localized on chromosome 17, which is frequently gained in several malignancies, including medulloblastoma. (ND—not detected; #—Number)# Unique PeptidesHSP90AA1HSP90AB1NPM1TGFBIDSPTNCEGFRLANCL2GRB2TOP2AJUPCRKTP53RANMSH2MSH6CRYABLASP1POSTNMCAML1CAMUTRNLRP1BASP1DAB2CSPG4TAGLN
Genes (27): BASP1, CRK, CRYAB, CSPG4, DAB2, DSP, EGFR, GRB2, HSP90AA1, HSP90AB1, JUP, L1CAM, LANCL2, LASP1, LRP1, MCAM, MSH2, MSH6, NPM1, POSTN, RAN, TAGLN, TGFBI, TNC, TOP2A, TP53, UTRN
